Paper: PMC11349380 (part 2 of 6)
Gene lists read by software from the paper's tables and supplementary files (Rummagene). Names were converted to human gene symbols, whatever the organism studied; row order is not kept.

Column: mmc1.xlsx-Significant_phosphopeptides-ProteinsIDs
Genes (291): PML, IRF2BPL, GTF3C2, SUV39H1, RSRC2, RABGEF1, WNK1, EIF3CL, ZFAND5, CCNL1, PGM3, MTFR1L, TASOR, DKC1, FOXK1, RBM6, MKI67, SRRM2, AIFM1, SRRM1, NOP56, RSL1D1, KIF20B, CDS1, PRP4K, TMCC1, KIF1B, RNPS1, NUCLEOLIN, DVL2, HUWE1, DDX21, LYN, ARID1A, VPS4A, DSP, SIRT1, EZH2, AEBP2, HCFC1, CBX8, TMEM237, FRMD6, OGFR, PWP1, ACIN1, DTD1, MPHOSPH8, H1-2, SATB2, XRN2, JAZF1, SFSWAP, BCL11A, SRSF11, HNRNPK, MAP1B, PCF11, TAF15, CHTF18, CDC20, DDA1, HNRNPUL2, AATF, NUP42, CTR9, SGTA, NPM1, RIF1, RBM14, TRIM28, PGM1, FNDC3A, BLTP3B, MLLT1, YTHDC1, SNX16, ZNF608, TPI1, MATR3, HNRNPC, BPTF, ZKSCAN8, SFPQ, BRD2, RERE, EIF4B, PHF6, HNRNPA1, NAF1, RBM27, TBC1D4, RANBP2, PDCD5, PABPN1, TRA2A, SON, KDM2A, EIF4G1, BOD1L1, HNRNPU, L3MBTL2, GIGYF2, EIF2S2, ATP2B1, BRD1, LSM14A, PKP2, AFAP1, HDGF, ABCF1, PRCC, HNRNPA3, TJP1, POLR2M, ZNF217, OCIAD1, CENPF, PDHA1, RBM15B, CCDC86, XPO1, THRAP3, ZC3HC1, TUT4, ATP13A3, ANKS6, KMT2C, SUDS3, BCLAF1, CIRSR, STUB1, PALLD, NDRG1, UTP18, ZC3H13, JPH1, RAI1, EIF5B, U2SURP, KMT2A, PRRC2C, MAGED2, CDK12, PHF3, ENTR1, TRA2B, SEC16A, SNRNP200, NCOR1, USP1, WAPL, TOP2A, CBX3, PGRMC2, SLTM, EIF2B5, NUP98, ZNF638, BAD, SRSF9, MAP4, ENSA, MTFR1, NUCKS1, CCDC6, CEP170, SNW1, TPD52, DAXX, GMPS, LARP4B, SSB, TOX4, MCM2, TMEM230, NOP58, NIBAN2, PRKD3, ZC3H18, HACD3, RPRD2, RSPH3, TOMM70, SAFB, COPS3, GTF2F1, CNOT3, MED19, PA2G4, PKP3, DCAF8, HSP90AA1, SF3B1, MAVS, WDR75, CANX, ZFR, CHAMP1, DHX8, RNF20, SRSF2, HTATSF1, RBM12B, USP39, MICAL3, PPHLN1, GATA5, SEPTIN2, MAPK1, CAD, PRRC2A, ILF3, TNPO1, SRSF7, NKAPD1, CHD4, USP14, USP36, ATXN1, TCOF1, RBM17, STMN1, PRPF38B, SRP72, PARN, HDGFL2, KBTBD11, BCL9, KPNA3, DNM1L, HNRNPH3, DPF2, METTL14, REPS1, MDM2, USP16, LMNA, DNMT1, EFNB3, PRKCH, PPIG, TOP1, TMF1, SCAF1, PPP1R7, REEP4, LAS1L, PSMA3, RBM15, RBBP6, CKAP4, CWC22, ZMYND8, PPP1R9A, RAI14, HLCS, MDC1, SNRNP70, SLC6A15, SPEN, IWS1, KIAA1671, ZFP91, FLOT1, RALGAPA1, UBAP2L, TP53BP1, MCM7, HNRNPD, MACROH2A1, VIM, IRF2BP2, NOL8, ARGLU1, AP3B1, GIT1, SPAG9, TOR1AIP1, YY1, MYBBP1A, ZRANB2, IGF2R, NEFM, RNF25, U2AF2, MICALL1, PUM1, ANKRD17, KRI1, DCP1B

Column: mmc2.xlsx-UnStimualted_Total_Identified-Ensembl_Gene_ID
Genes (1469): YWHAQ, RPS14, SLC25A5, PFKM, RHOC, DRC9, CFH, CHPT1, H2AC6, TALDO1, EIF2S3B, ORC4, PLCB4, UBE2N, RPS6, KRT71, CYB5R1, MASTL, SLC3A2, DHRS7B, DTYMK, VPS4A, VAMP2, RPL3, RRAGD, PRKCSH, PDCD10, AP2A2, COL1A2, KLK11, TMEM167A, H2BC11, HNRNPH3, USP5, KIAA2013, PARP1, INO80, RPS27A, XPOT, RAB9B, APOE, HBB, LY6D, SUCLG1, MYH9, PABPC4, PSMA4, DNAJB8, PKM, KMT2C, CSTB, ALDH1A2, MTG1, LONP1, ACAT1, CPVL, MRPL22, WBP2, MAP7, SETSIP, RPL19, EIF3CL, DPH2, SHLD2, PERP, PDHA1, HNRNPC, CSNK2A1, YTHDF2, ITIH4, DYNLL2, CTBP2, HTRA2, PSMC5, COASY, COPB1, TMX1, KRT6C, KRAS, HNRNPA0, ATP1A3, APRT, COQ8A, RPL5, HSD17B12, ARF6, GRK2, EIF3D, SORD, HSPA5, H2BC13, GNAI3, SNRPC, NVL, CHCHD1, ERLIN2, DDX19A, DDX17, STT3B, SEPTIN7, TRIM28, APOH, ARG1, EIF3I, COPE, UQCC5, PPIE, SLC41A3, PKP1, RRAS2, MTHFD1, HSPA4, PRDX1, KNG1, HKDC1, CSE1L, HRNR, ALOXE3, CAPN2, IQGAP2, ARF4, TUBG2, ADAM10, ATP5F1A, CYB5R3, MCM7, RBM4, IGF2BP1, MPST, HNRNPAB, RPL14, ALAD, SDR9C7, KLKB1, RBMXL1, SRP54, CUL5, PRDX4, DPM1, KPNB1, RHOT2, PHB1, RAB30, EIF4G2, CSTA, BCAP31, PCNA, RPS4Y2, GARS1, ARPC4, CPNE3, GGH, TLK2, AAAS, HDAC2, P4HB, RAB8B, RBM4B, RPS21, OGFOD3, IPO7, SRSF1, NEFL, TUBB2A, CSNK2A3, NME2, KRT2, NACA, GLUD1, ARF1, EIF3E, ORMDL1, RAB3C, RPL26, RAB5B, KRT38, CCT3, KRT18, H1-2, PC, PLXNA2, TXN, CUL4A, RAB25, MSH2, SNRPD1, ARL1, HACD3, RAB14, RCN2, PPP3CB, BUB3, CAND1, NDUFA13, UQCRC1, RPL18A, EIF3A, RPS16, SMARCE1, GDPD3, TRMT112, RALY, PPA1, RTCB, DEK, PRDX2, ETFB, SNRPF, ATP5F1B, GC, HDAC3, TLE3, METAP2, ZNF888, EIF5A2, HSPH1, CERS2, KRT14, SRSF8, AK4, PABPC1, PPIF, MAST1, YARS1, AHSG, KRT4, RAB5C, TLE2, BSG, ADPGK, SNX32, KRT1, CST1, ATP5PD, ST13, NAA10, FASTKD4, PSMA8, FAF2, KRT7, ECI1, NDUFAF4, TUBAL3, EHD4, PSAP, APOB, FEN1, RAB10, SERPINA12, ATP2A2, GSDMA, STRN3, C5AR1, HSPB1, A2M, NME1, RTL8C, ATXN1, AP2M1, KRT15, CCT7, NAPA, TMPRSS13, RAB3D, PARVB, TUBG1, SLC25A6, SDF2, TIMM50, ALOX12B, GFPT2, PPP2CA, GCDH, PYCR2, PLXNA1, RBBP4, EIF5AL1, IDE, KRT3, NTHL1, PRKDC, CCDC86, PDS5A, NUDT21, EFHC1, HLA-A, RPL35, PSMB6, PSMD3, SEMG1, NEFH, TXNDC5, PCDHA8, VDAC1, TPM3, RAB13, SLC41A2, GANAB, RPN2, TMEM43, ERLIN1, UBE2E2, CNOT9, DNAJC19, PHETA1, F2, MRPL17, TMEM131, HDHD5, GGCT, DDX4, ARPC2, TRIM29, ASAH1, TRIM23, DDX19B, RRAGC, SGPL1, CYC1, RANBP6, RTL8B, EEF1G, IVL, PPIP5K1, RPL31, RAB11A, MYO1B, DHX15, CFAP20, DSG1, KRT79, IER5, PFKP, PSMB7, SRRT, AZGP1, TIMM23, SERPINB13, RAB7A, YWHAB, RAC3, LMNA, FAM3B, AGPS, POLD1, H1-10, H1-4, PTP4A2, LAMP1, MRPS11, SERPINC1, DNAJA2, CIT, HNRNPM, FAR2, RPL36, KRT9, SNRPA, H2AC20, CALR, DMBT1, PNP, RPS6KA3, GNAL, PSMD5, PAPOLG, RAB3GAP2, RAB2A, EIF2AK3, ACACB, PSMD4, CHP1, H2BC9, GAPDHS, FARP1, NEFM, PPP3CC, JHY, LMNB1, KRT72, RAB6C, PDHA2, RHOA, MYL6B, APOA1, MTOR, HBD, GPX1, HSPA6, TARS1, RPL23A, SYNGR2, CCT2, GSTP1, CAT, RPL29, STON2, ATP1A1, KRT77, FKBP11, PCBP1, RUNX1, ANKRD61, RAB6A, MRPL16, PIKFYVE, PSMA3, AMY2B, TARDBP, DDX25, UBE3C, MTARC1, KRT27, AIFM1, ATAD3C, CLU, GATD3, STT3A, TUBA4A, CSNK1G3, CFHR3, RPL36AL, ACSL1, NPEPPS, TUBA1C, RAB21, ATP2A3, RUVBL2, TMEM161A, RPL38, EIF2AK2, PSMA5, NCCRP1, MFN2, C9, PPIA, SCGB2A1, BTN2A1, TRIP13, EIF4G1, DENND5A, HELLS, APOA2, PLEC, RIC8A, FLOT2, SEC22B, ITIH2, LRRIQ4, EMC3, KRT6A, ARL5A, CTSC, HNRNPA2B1, GMPPA, SUN2, SAE1, DCD, ALDH2, FASTKD1, AHNAK, UBL5, NUCLEOLIN, YTHDF1, COA3, SNRPB, SH3BGRL3, EFTUD2, ARL8B, KPRP, RPL30, PAICS, CAB39, DHCR7, SET, AIMP2, ME1, RDH11, RPL7, RALA, PSMD9, DNAJB2, RPS11, S100A6, EIF3C, TECR, PSMB4, PSMD6, DLD, PTBP3, RPL26L1, MRPL46, SDHB, CDK11B, DAD1, RTN4, RPL9, TGM3, TRIM4, C4BPA, RPS6KA6, RFC2, SLIRP, MDH2, KLK7, RPL22, TLK1, MAST3, LETM1, CCT4, RAP2B, VAPA, FBXO32, RAP2A, RBFOX3, SERPINA3, KRT86, FLNA, TOMM70, KRT75, ATP5PB, DYNC1H1, RPS15, PSMD8, STAU1, HPRT1, PSMD14, UCK1, PSMA1, BAG2, CTNNB1, USP7, GM2A, PDIA6, HNRNPH2, AMY1A, KTI12, H2AJ, DNAJC10, PTP4A1, TTN, BLVRA, S100A9, CAPN1, PRPF6, PRPS1L1, CCT6A, SPTLC1, HK1, ACSL5, SERPIND1, FUS, PCBP2, RPL4, PEX16, EIF3L, METAP1, MOGS, RPS12, UBR5, SELENOV, MYBBP1A, RAB8A, SFPQ, EEF1E1, CDK11A, TTC19, TYMP, GLRX3, PSMC3, PFKL, FARSA, ALB, DNAH8, CSNK1G1, LRRC15, ARL5B, CALU, DDX1, NDUFA9, IGLL5, CAND2, AUP1, GNB2, HAL, RPL24, ELOC, CFL1, PCYOX1, HPR, TMEM11, ACADVL, SAR1A, SRSF3, HSPA8, PLBD2, CCT5, ORMDL2, SLC25A12, S100A7A, JUP, H2AC7, APMAP, DDX39A, SMAD4, IDH3G, S100A11, CST6, UBE2D2, ALDH3A1, CUL2, DSTN, RPL35A, EIF2S3, CHCHD3, NSUN2, RO60, PRSS3, RCN1, NIPSNAP1, ATP2B2, KRT8, ELAC2, AHCY, ORM2, MAT1A, HNRNPD, DRG1, CST2, RAB11B, DLAT, RAB9A, MCM5, ISYNA1, KRT73, PRSS37, ALG1, FARSB, PPP2R1A, YWHAZ, ITGB1, PPP1CC, TPI1, ATP1A2, CPNE2, DDOST, EEF1A1, SPCS2, DHX9, CKB, QPCTL, RAB38, TSLIG3B, VWA8, EIF4A2, RPS3A, SRPRB, TLN2, COX4I1, RBSN, PSMA7, HNRNPA1L2, BLMH, KRT25, PPT1, MCM2, PABPC3, CAPZA1, ARHGEF18, CUL4B, SNRPD3, MRPL30, UQCRFS1, AVPR2, KARS1, NONO, LCN1, TUBB3, DCXR, ACKR1, COXFA4, UBA52, RAP2C, CENPE, CP, PTBP2, RPS28, NDUFS6, TRAP1, RPSA, CUL1, KRT26, DDX41, NAA11, RPL15, RPL6, CALML3, LDHB, SRPRA, KATNAL2, GNB1, ACSL6, GOT1, MRI1, H2BC17, TMEM70, RANBP3, DNAJA1, HBG2, ATP5F1D, GSN, H2BC18, A2ML1, SCG2, H2AC14, PPP2R1B, DCUN1D5, MFN1, TLE1, MARK2, MLF2, ALDH7A1, OLFML3, PPP2R2B, CHD4, KRT13, UCK2, EMD, SERPINB2, NUDC, ZMPSTE24, TOLLIP, KRT10, SYNCRIP, G6PD, C1orf226, VPS35, DNM1, DDB1, NPM1, U2AF1, NDUFA10, NDUFB10, HK2, ARL2, NTPCR, RASSF9, TOR1AIP1, POTEJ, RAB32, KIF1B, LRPPRC, HBZ, ATP2A1, UBE2D3, RPLP0, RPL8, GNAQ, IQCF1, DES, COX6C, PA2G4, APOC1, TRAPPC5, AP3D1, TST, RAN, GPD2, ALDH3B1, CMPK1, DNAJB1, JUNB, TCP1, MCMBP, DHCR24, SLC25A3, NDUFS5, OCIAD1, SUB1, PTRH2, HSPA4L, CLTC, ITGB7, RPL13, KRT6B, TIMM44, ARCN1, ACSL3, ANXA1, LPCAT3, SIGMAR1, EIF4A1, HNRNPDL, ITGB2, ATP5F1C, ARFGEF1, KRT17, EMC2, XRCC6, CHD5, CTBP1, CUL3, EHD3, KRT80, PGAM5, PBDC1, ACTB, STK39, NDUFA12, MRPS2, YOD1, APOA4, EHD2, RIC8B, GET4, EPRS1, SCGB1D1, RPL27A, PDHB, COPA, EIF3H, STRN, HDAC1, SNRPN, UNC45A, PNO1, APOD, COPZ1, MRPS21, CAPRIN1, PSMD11, LBR, KPNA2, TMX3, COQ5, IARS1, ERGIC1, ANXA4, CNP, TOMM40, DDX5, CREG1, RPS10, MRPL53, IDH2, ECHS1, RANGAP1, RPL34, KRT76, PFN1, S100A7, ATP6V1B1, RHEB, ORMDL3, HDDC2, CRYZ, H2BC5, INSR, IMMT, CTNND1, YBX1, PSMC1, GNB4, SERPINA1, TBL2, PDIA3, ATP2B3, GALK1, KRT83, RPL39, RPL36A, PSMD7, MLEC, UMPS, MYO1C, PLCB3, SRSF2, MCM6, SKP1, HSD17B10, NOP53, APCS, EEF1A2, TTR, SEC63, ALDH9A1, HADHA, DCAF6, PPP2R2C, HNRNPU, EIF4E2, GNB3, WDR17, PTK6, DLST, AURKAIP1, EMC7, S100A16, VAT1, XRCC5, RIMOC1, RPS19, IDH1, NMT1, MAST4, NIPSNAP2, TIMCC, HSPA9, ACTC1, AFG3L2, CCT6B, ZNF701, SDF2L1, WDR5, ERP44, SNRPE, NSDHL, SEMG2, AHSA1, TRAM1, FKBP8, ESYT2, ATAD3A, PHB2, PDIA4, MYL12B, ACTR2, STRAP, DNAJB9, MED12, MCM4, G3BP2, ACTG1, PIGR, DSP, MMS19, RER1, SNRPD2, HMOX1, MRPL14, RHOB, IMPDH1, POF1B, KIF1C, EARS2, PCMT1, PSMA6, LYPLAL1, TPP1, PCCA, HP, RPL28, PMPCB, RGS11, ALDH18A1, IPO5, VCP, PPP1CA, APOC3, RPS8, SHMT2, UBA2, STRIP2, KRT35, IVD, FLG2, LANCL1, TUBA4B, RPS7, S100A2, HNRNPF, PSMD2, MRPL33, XPO7, LRG1, POLR2B, GIPC1, COX5A, PLBD1, FANCI, EIF2S1, TMEM126A, HAX1, HLA-B, DRG2, APOO, IMPA2, SRSF6, BRAF, PSMC2, KRT5, TARS2, TUBB4B, DDX3Y, SLC41A1, GNG12, RAB18, PHGDH, GBA1, RPS26, NAP1L1, LYZ, CAPNS1, CNNM1, HNRNPK, PTPN2, PLD3, VDAC2, DBN1, KRT78, PSMB1, GAPDH, APOC2, HARS1, SERPINB7, MSH6, POR, PPIB, PTPN1, ADRB2, SERPING1, IDH3A, NDUFS2, YIF1B, SYVN1, RAB29, HSPD1, FLG, RABL3, DNM2, RPS20, DDX46, HADHB, NFS1, KLK5, CUX2, COPG1, DNAJB6, PSMD12, MTHFD1L, SDHA, PGK1, TNPO1, ARL6IP1, DYNLL1, PUM2, RALB, VCL, CLPTM1, DNM1L, PDCD6, AP2B1, GET3, TUBB6, UBC, ETF1, RAB35, YARS2, HPX, UBB, EEF2, FHL1, CS, TLE4, ARMC6, PRDX6, PRPS1, ATP6V1B2, H2AC12, MCM3, UCHL5, UFL1, GOLGA4, ACP1, DIRAS1, CTSA, RAC1, VSIG8, RAC2, CBX3, RPL10L, UTS2, RPS23, CNOT1, RPS3, PSMD1, OAT, CAPNS2, ALDH3A2, PSMD13, CAD, UFD1, HS2ST1, ATP13A1, UQCR10, DIS3, IARS2, C1QBP, YBEY, PI4K2A, ATP6V1A, RPL37A, RBMX, CNDP2, PSMD10, HSP90AA1, EIF4A3, IGF1R, GFM1, IMPDH2, LAP3, EPB41L3, DAP3, RPS5, MRPS23, GOT2, RPS24, SERPINB4, SEL1L, MAIP1, SLX9, CTSD, FFAR1, RFC4, PPP2CB, IRS4, EMC1, ACADM, RRAS, HSP90B1, AAMP, UXS1, MRPL57, SERPINB12, RAB31, FECH, LPCAT1, DSC1, MARS1, MSI2, ATP5MF, MYH10, GPN1, PPP1CB, DDX3X, RBFOX1, SNRPB2, COA7, TIMM23B, CDK1, PPP3CA, SEPTIN2, FAR1, MRPS7, IQCF2, FLNB, TGM5, PPP2R2D, CLTCL1, STRN4, TUBA3D, TUBA3E, CCT8, MLH1, HSPA2, SRP68, PUM1, MATR3, MAT2A, VDAC3, PSMB2, A1BG, POTEI, HSD17B4, CHD3, COPS4, ANXA2, HSP90AB1, PGK2, SERBP1, TADA2B, ESYT1, YTHDF3, RPL27, MRPL55, KDSR, XPNPEP3, EGFR, IGF2BP2, CKAP4, SRP14, ECM1, MYL12A, ANXA7, S100A8, IGF2BP3, DNAJB11, XPO1, TMEM33, SLC25A17, RPS27L, RPL13A, OXR1, ITGB5, RANBP1, FASN, PRDX5, ALDOA, SFXN3, TM9SF3, ACTBL2, JCHAIN, RAF1, CDK10, LARS1, ATP5PO, UBE2E3, MTX1, S100A14, RACK1, RPL11, ALDH3B2, EIF4E, CCDC47, INA, VTN, SERPINB3, HSPE1, ARL8A, TMPO, MYL9, KPLCE, TMED2, RPL17, SEC61B, DNAAF5, COX15, SSR4, CCDC88B, H2BC3, MPC2, SCO2, ABCF2, PABPC1L, PZP, COPB2, RBX1, ATL1, RNF113A, TUBA1A, H2BC14, ARF3, GNA14, FEM1B, GPNMB, SF3B3, DNAJB12, PRPS2, BPIFB1, RRM1, RPN1, SACM1L, RBM14, RPS13, RPS15A, SKIC8, SCD, LGALS3BP, RAB6B, ACTA1, PID1, GNA11, SMARCA1, OPA1, YWHAG, VPS4B, H2BC12, RAB2B, ATAD3B, LMNB2, PIP, CSNK1G2, NOP14, NDUFV1, TIAL1, SRSF7, ACAA2, NDUFS7, MAP2K2, GSTK1, H2BC15, TMED4, KRT28, RNGTT, XPO5, RAB1B, TFAM, RPL10A, MRPL58, PRR23D2, SLC25A11, SLC25A13, VIM, NDUFS8, YBX3, POTEE, G3BP1, BYSL, POLDIP2, PSMB5, ATP5MG, SFN, BPIFA1, NOL7, AARS1, RPL3L, PIK3C2A, MAPK1, RPS27, GNAS, RAB6D, NOP2, QARS1, SNRPA1, MIXL1, PMPCA, SLC25A1, SFXN1, DSC3, UBE2E1, ATXN10, ATP5MK, TUBA1B, C3, CALM3, HNRNPA1, PSMC6, PISD, ACTN1, ATP12A, ACADS, ILF2, MRPS26, ANK3, RRAGA, H2BC21, PLOD1, LTF, ARFGEF2, SBSN, SMARCA5, HNRNPA3, EPPK1, KRT19, ACOT8, ACTA2, IRAK1, KRT85, ACTG2, RPS29, MRPL11, GRPEL1, SLC25A31, ATP6V1H, RPS2, DDX21, PGRMC1, NDUFAF3, DNM3, PRKRA, RAB4B, PEG10, RAD51, YME1L1, VBP1, ALG2, PRPH, CTPS1, COPS8, ETFA, MRPL34, STUB1, UGGT1, TUBB4A, MSI1, CASP14, UBE2M, RARS1, KIF1A, GFPT1, HSDL1, SEC11A, DCAKD, CLPB, RPL12, LACRT, PPIP5K2, EIF3G, SEC61A1, MYO6, MAST2, PLXNA4, SCPEP1, RTL8A, TMED10, TIPRL, COPG2, MYO1A, CLPX, DNAJC7, RAB1A, PRKCD, AMY2A, CEPT1, ELOVL7, FABP5, LGALS3, ENO1, EHD1, SAMHD1, CFL2, KRT16, RFC5, VAMP3, TUBA8, RPS6KA2, RAP1B, NRAS, H2BC12L, STXBP3, PPP2R2A, RPL23, HBG1, UPF1, CCDC175, SRSF4, HTRA3, ACADSB, YWHAH, SPTBN1, NAMPT, TMED9, UBR4, ELAVL1, LMF2, NME3, STAU2, STIP1, CALML5, ILF3, FLNC, MTHFD2, IDH3B, FSCN1, SEC61A2, PRDX3, EIF3B, LRRC59, RPS4Y1, ANXA5, RPL32, NDUFA5, RPL21, EIF2S2, KRT81, ARF5, SKIC3, RPS4X, DARS1

Column: mmc2.xlsx-UnStimualted_Total_Identified-Gene_Symbol
Genes (1563): ATP5F1C, JHY, BSG, SNRPN, HSDL1, PNO1, TOMM70, SRP68, RPL26, INSR, HSPA8, LDHB, HK2, RAB7A, DNAAF5, RHOT2, PSMA4, SFN, NRAS, ERP44, BLVRA, DCAKD, HSPD1, UCHL5, STT3B, KRT85, RBBP4, BPIFB1, EHD2, RAP2C, HBG2, RPL27A, B2M, SERPINB2, ARL8A, LY6D, SEC22B, NPEPL1, RAB2A, FLNB, CHP1, FARSA, YBX3, SORD, USP7, TRAP1, FEN1, PARP1, ORMDL1, PTBP3, FSCN1, SLC3A2, KRT15, MCM7, IVD, PFKL, HRNR, TTC19, MRPL34, RPL23A, MAT2A, TARS1, CSNK1G1, MRPS26, DNAJA1, ACTC1, TUBA8, COX6C, PCCA, ALDH7A1, SNRPB2, EIF4E, APCS, KRT12, TIMM50, SMARCE1, DDX39A, CPNE2, CKB, TLE1, SRSF3, RAB6B, RPL8, TRIM4, RPS9, UBE3C, CTSC, SNRPE, C1QBP, DSC1, HAL, C3, VAMP3, NDUFS1, RAB9B, RPL27, CREG1, H2BC3, ATL1, PPP3CC, MRPL33, LGALS3, ZMPSTE24, TGM5, TRAM1, TMEM131, MSI2, MAST4, COPB1, FUS, RPS15, ST13, SERPINA12, ACKR1, POF1B, CEPT1, GSN, ACOT8, MTARC1, SDR9C7, GATD3, PSMC3, COXFA4, KRT20, CPVL, S100A14, TMX1, MRPL57, ACTG2, PPP1CA, SPCS2, GSDMA, FLNA, HSPE1, NOMO2, KRT73, TFAM, CUL1, CDK1, PPP2CA, RIMOC1, STRN3, ERLIN1, SFXN1, PPIF, PYCR2, DHCR7, EIF5AL1, CUL5, SPTLC1, PRPS2, TRIM29, RAB6C, PRKDC, RFC5, AARS1, CLTCL1, NIPSNAP2, COPZ1, XPNPEP3, FKBP8, AGPS, LYZ, RUVBL2, KRT7, CCDC88B, TTN, HDAC1, DDX3Y, KLK7, GNA14, PSMD6, SCD, KRT31, WBP2, ORMDL3, ARL6IP1, EIF2S3, VAPA, EIF3A, PTK6, XPOT, RPL36, RBM14, MYL12B, YARS2, TUBB3, TUBG2, TMEM167A, PRPS1, ACP1, COQ8A, KNG1, CNDP2, TGM1, GAPDH, UPF1, RAB9A, EPRS1, SNRPD1, PDHA1, FBL, MASTL, UBC, MOGS, KRT72, SNX32, HSPA2, TMPRSS13, RPS6KA1, TLE2, ATP2A2, SNRPB, CANX, MFN1, CNNM1, CLPB, EIF3L, RRM1, LONP1, NTHL1, OCIAD1, KRT6A, ORMDL2, ECM1, RPL24, RPL7A, ACTN1, PPP3CB, ACAA2, EIF2AK3, KRT33A, PKM, ACTR2, RAB8A, CLPX, UBE2E1, ANK3, KRT78, ANXA5, AAAS, PSMB6, STRIP2, UFL1, DHCR24, HNRNPAB, RPS18, YIF1B, PRSS1, DCD, PDCD10, NTPCR, PARVB, PLCB3, ATXN10, RUNX1, RPL5, EIF3I, VSIG8, ACAT1, SEL1L, ATXN1, VAT1, SLC25A3, DCUN1D5, KLK11, LPCAT1, PAICS, PRDX1, SMAD4, PSMD7, YBEY, ARG1, PKLR, CDK11A, PBDC1, MT-CO2, YTHDF1, NUCLEOLIN, APOH, RTL8B, CP, SUN2, TNPO1, MAST3, PGRMC1, PPIE, PTPN2, RAB32, MRPS23, UCK2, HNRNPU, ACSL3, TIMM23B, DYNLL2, KRT37, RARS1, ACTA2, TARS2, IDH2, KATNAL2, PSMC1, RO60, HBB, CTNND1, TUBB4B, H2AC6, FHL1, POTEI, CCT8, YBX1, KRT16, CSTA, CSNK1G3, RPS24, HNRNPD, COPE, RPL28, ALDH3A2, DNAJA3, PTBP2, HLA-E, GC, ATP1A1, A1BG, KRT38, RTN4, RAB10, LMF2, ENO1, PIK3C2A, CUL3, SNRPD3, DNAJB11, SLC25A1, DNAH8, RANGAP1, OLFML3, G3BP2, MAP2K2, FASTKD4, FAF2, ACADVL, APOC1, S100A11, NIPSNAP1, STK39, EIF4G1, DPM1, MRPL55, RPS5, VARS1, ALB, DHRS7B, PSMC6, DDX25, RAB18, PFN1, PRSS3, H2AC25, H2AC12, CCT5, RPL39, POTEE, NDUFAF4, ITGB7, MTHFD1L, EMC2, PRKCSH, SERPINA1, RAB1B, TRIM23, PKP1, RPL10A, CST6, SYVN1, HSPA5, TAF15, NME2, DSG1, DNAJA2, MYO1A, NAP1L4, RPS4Y2, PID1, KRT80, UCK1, HLA-B, ADRB2, CASP14, PSMC2, TST, CNOT9, PNP, COPG1, SRP14, RPS21, MLH1, HBZ, AP2M1, CALU, MRPL58, GNAI3, H2BC12L, LAP3, PABPC1L, BAG2, RBMX, PERP, MCMBP, CERS2, RPL36AL, RNF113A, KARS1, PABPC4, NSDHL, CIT, SRRT, TM9SF3, MED12, MTHFD1, KRT81, RPL3L, MYO1C, GNB3, SRSF8, RAB5B, H2BC11, DNAJB1, MRPL30, EIF3H, STRAP, PPP2R2D, RAB3GAP2, SF3B3, DARS1, HFE, MRPS2, MRPS21, EIF4G2, PSMD13, S100A7A, PRPS1L1, RPS13, TECR, ELAVL1, DSTN, KRT86, DHX15, RPL31, EIF5A2, AMY2A, HNRNPCL1, H1-2, SNRPF, METAP2, CAT, APOA2, RPS25, HNRNPR, PSMA1, EARS2, EIF4E2, RPS27L, PCBP1, DTYMK, DRG2, RBFOX2, ARFGEF2, AIFM1, EIF3C, KRT25, KPRP, RPL12, ITGB1, FKBP11, CHD4, ORM1, EIF2S2, SHLD2, ALDOA, APOE, LARS1, RPS15A, MSH6, IMPDH1, TUBB4A, ARF5, SRSF1, UBL5, SERBP1, MRPL17, CCDC86, XPO1, SLC25A12, PLXNA2, MRPL46, USP5, PCDHA8, ADAM10, PAPOLG, RTL8C, KRT6C, CUX2, PIKFYVE, KRT17, EEF1A1, PEX16, MLF2, NAP1L1, DNAJB8, PDHB, DDX3X, PSMA7, RALY, CSNK2A1, ETFA, DHX9, RBSN, SERPIND1, AURKAIP1, RAF1, RPS10, GMPPA, SCG2, H2AC14, CENPE, H2BC17, MCM4, H2BC18, HTRA2, RAB31, KRT77, SERPINB13, EIF3CL, PSMA3, ACTB, ITIH2, GSTK1, UBE2E3, CST2, TXNDC5, RPS2, MRPL16, SLC25A17, COPA, AP3D1, PDIA3, GNAQ, PSMD3, HNRNPC, TMEM11, PSMB4, PMPCA, IPO7, GAPDHS, U2AF1, EIF4A1, PSMD9, HNRNPA0, ATAD3A, BUB3, H2BC15, ALYREF, MCM2, CALR, PHETA1, TUBA4A, ATP5MK, HSPH1, CS, FLNC, PSMD14, SEPTIN7, TIMM23, SRP54, NDUFS2, TOR1AIP1, STRN, ISYNA1, RPL13, NDUFS5, KRT35, MRPL22, HDHD5, SERPINB3, HKDC1, ERGIC1, GNG12, NDUFA9, KRT6B, LRPPRC, ITGB2, RAB8B, MRPL14, WDR17, RPS8, ORM2, TUBA4B, KRT10, CTSB, CALML5, HPR, PABPC1, BYSL, DCAF6, GPN1, SMARCA5, APOD, COPS8, RAB13, RPL4, LACRT, EHD3, PPP2R1B, ARHGEF18, PSAP, RPS6KA2, PPP1CB, MARK2, PAM16, HSPA1L, GLUD2, GOT1, UBE2N, CNP, CKAP4, CCT2, MAST2, ATP1A2, IDH3B, EEF1E1, SEC61A2, NOC4L, TLK1, KRT19, RPS28, RASSF9, HNRNPH2, VDAC2, SCGB1D1, MCM6, TYMP, PPP4R4, GPNMB, NDUFAF3, HTRA3, HSD17B4, TUBB6, RPS20, UBE2E2, FLG2, MYL9, HNRNPM, RAB29, VCP, HNRNPA1L2, SLC41A1, TSLIG3B, SRPRA, EIF3G, PGAM5, RANBP1, SFPQ, RRAGC, ALDH3B2, GGH, DDOST, TOLLIP, ZG16B, OXR1, SHMT2, ALG1, MRI1, EPPK1, UBE2NL, PSMC4, ME1, PCYOX1, DNAJB2, HNRNPA3, IQGAP2, ATP2A1, VTN, TIPRL, TMEM126A, S100A8, YWHAH, ATP5PD, RPL35, ATP5F1D, INA, RPL7, PPP2R2B, GLUD1, RBFOX1, S100A16, AHSG, AFG3L2, S100A7, RPS4X, UQCRFS1, CHPT1, ELOVL7, PSMA8, NDUFA13, MYL12A, STAU1, NDUFA12, EMD, PDS5A, RPS19, LBR, EMC7, NAMPT, UMPS, RPS27, UBE2D3, KRT79, PPIP5K2, PIGR, SRSF6, UBE2D2, RPN1, KRT3, ORC4, NCCRP1, H2BC5, RAB4B, G3BP1, ABCF1, PLOD1, HNRNPH3, PCBP2, DDB1, CFL1, XRCC5, C1orf226, DSP, VCL, CFL2, CUL4B, CAND1, RPS23, CDK10, PGK2, SYNCRIP, BCAP31, RAC3, KRT23, GET3, SDHA, KRT4, PLD3, CAPNS1, POLR2B, TUBG1, DDX21, IGF2BP2, A2M, GNB2, LYPLAL1, DDX39B, VPS4B, PDCD6, RHOB, RPS12, RPSA, YWHAZ, GOLGA4, LOC102724023, S100A2, ACTG1, SRPRB, RPS4Y1, COL1A2, EEF2, TLE4, C4A, RANBP6, YWHAE, KRT33B, RPL6, RAP1B, FANCI, FARSB, RER1, RTL8A, CSE1L, CAB39, EMC1, SERPINB12, HK1, STIP1, CALM3, G6PD, RAB35, ATP1A3, VDAC1, DENND5A, RAP2B, RFC2, CAPNS2, HBD, COPG2, DNM3, TRIP13, SUB1, CFAP20, RBM4, DYNC1H1, MDH2, CUL2, NEFL, PPP1CC, TMEM161A, COASY, SERPINA3, EGFR, RPLP0, ACACA, UBR5, RRAGD, MRPL11, RPL38, ATP2B2, RAB3C, CCT3, CAPN1, MARS1, SAE1, PCMT1, ANXA2, HSPB1, NAPA, SELENOV, PPA1, YWHAQ, NDUFV1, RIC8B, SDF4, DPH2, RACK1, PSMD8, RABL3, PSMD10, CSNK2A3, HNRNPCL3, EEF1G, RCN2, MYH11, PDHA2, QARS1, RPL15, TUBA1C, CUL4A, IGF2BP3, PRR23D2, HACD3, TLK2, MDN1, RALA, TUBB2A, LRRC59, H2BC21, SLC25A6, CAND2, SPTBN1, SLC25A13, SNRPC, PLBD1, SNRPA, SCO2, HADHA, CBX3, SEMG1, DRG1, KIF1B, PRDX5, H2BC14, SLC41A3, RPS6KA6, DNAJB6, PSMB7, TARDBP, ALDH9A1, CYB5R3, ASAH1, SNRPD2, NDUFA5, EIF4A2, SEC63, UBE2M, CHD5, LMNB1, HSP90AA1, NPM1, NMT1, CTSD, SLC41A2, AP2B1, NUDC, GALK1, PSMA5, H2BC9, PTP4A1, PTRH2, DLAT, UBA2, RPS16, RAB21, ARCN1, CDSN, KRAS, HNRNPF, RPS11, ELAC2, KRT28, RBM4B, KTI12, IER5, IDH1, PSMD11, RRAS2, UQCRC1, NEFH, LCN1, PSMB5, ETFB, SLC25A11, MPC2, IMPDH2, AAMP, TMEM43, PA2G4, ALDH1A2, PPIB, CAPN2, STON2, SIGMAR1, SMARCA1, PPP3CA, MCM3, ARMC6, PRPF8, MTOR, POTEJ, BPIFA1, ECI1, GOT2, PCNA, DLST, COA3, ACADM, HAT1, APOB, PABPC3, SGPL1, TLN2, RBMXL1, PTPN1, RHOA, PLEC, DDX19A, HSD17B12, ARFGEF1, ANKRD61, ITIH4, ALOX12B, EIF2S3B, DDX4, DIS3, CRYZ, STXBP3, RAD51, KIF1A, TRAPPC5, H2AC7, SAR1A, HARS1, GNB4, ATP2B3, RPL14, RAB6A, RPL10L, ARL1, ARF3, UQCR10, DNAJC19, FABP5, FARP1, TMEM33, ALG2, ARL2, SHMT1, HS2ST1, PUM2, ACACB, IDE, RFC4, VDAC3, SLC25A5, FLG, SLX9, PPP2R1A, RPS27A, RRAS, EHD4, TMED10, PSMD1, CAPRIN1, ACSL5, APMAP, DNAJC10, CAPZA1, HNRNPA2B1, ALDH3B1, DAD1, HSP90B1, NDUFS6, ATP5PO, PUF60, C6orf136, SBSN, ACTA1, FAR2, XRCC6, DNAJC7, BRAF, ALOXE3, HNRNPA1, TRIM28, ACTBL2, YTHDF3, EHD1, AMY2B, STRN4, KRT8, STT3A, GNB1, CFB, EFHC1, HDAC2, GRPEL1, C4BPA, CLTC, RPS3, ATAD3C, IQCF2, SERPING1, PI4K2A, NOP14, H2AJ, DRC9, NOMO1, KPLCE, GFPT2, SETSIP, TUBB, CTPS1, MTX1, MYH9, HSPA9, RPS29, SRSF2, PTBP1, TMEM70, TMED4, LOC102723407, SDHB, SERPINC1, KRT26, ARF4, UQCC5, PPIP5K1, AUP1, CYC1, EIF2S1, AMY1A, ITGB5, DNM2, EPB41L3, FAR1, EEF1D, BLMH, MAPK1, RPL11, PDIA6, ATAD3B, CLPTM1, AP2A2, FASTKD1, FLOT2, YARS1, MPST, NME1, RAB11A, PPP2R2C, MAT1A, SSBP1, MRPL53, APRT, ATP5F1B, PSMA6, RPL13A, CTTN, CYB5R1, KLKB1, VIM, IMMT, GFM1, ATP13A1, RAB30, ESYT1, RPS17, INO80, MLEC, GBA1, UTS2, WDR5, AHCY, MAP7, SEC61A1, DES, PSMB2, RHEB, ALDH3A1, DLD, PTP4A2, CCDC47, RPL32, PISD, RPL26L1, ERLIN2, XPO7, ETF1, RPL22, COPS4, CSTB, MYL6B, H2BC13, ATP5F1A, ARL8B, TGM3, TALDO1, GDPD3, RAB5C, FBXO32, KRT83, ATP5MF, PSMB1, RPS26, APOO, HNRNPCL2, H2BC12, RPL36A, PSMD12, IGF1R, RGS11, CSNK1G2, NDUFS8, ALAD, LGALS3BP, HRAS, MYH10, VBP1, IRAK1, CTNNB1, GCDH, TBL2, S100A9, HSPA1B, ATP6V1B2, TIMM44, GIPC1, P4HB, RRAGA, GM2A, EIF2AK2, CNOT1, KRT18, ARL5B, MMS19, RHOC, NDUFS7, MYO1B, FASN, TIAL1, PFKP, TTR, TUBA3E, PPIA, RAP2A, NDUFB10, YME1L1, KRT14, EEF1A2, SCPEP1, MIXL1, LMNB2, UBB, LMNA, FEM1B, UXS1, CFH, RPL23, VPS4A, RPL35A, NME3, CFHR3, PIP, PHB2, HELLS, F2, TIMCC, GNA11, FAM3B, ABCF2, SDF2L1, HADHB, DEK, EIF5A, ATP12A, RAB6D, KMT2C, HSPA4, SFXN3, RBFOX3, DDX27, UNC45A, RAC1, SEPTIN2, LAMP1, RAB14, SLIRP, FECH, JCHAIN, LETM1, AHSA1, TPI1, COQ5, COX4I1, RALB, RPS7, ACTN4, H1-4, IDH3G, PUM1, SET, KRT76, RAB1A, HDDC2, ZNF701, PLXNA1, ARL5A, ADPGK, SRSF7, EIF3B, GPX1, ILF3, LRRC15, GGCT, AVPR2, HBG1, DDX1, POLD1, OGFOD3, HAX1, SRSF4, MYO6, MSI1, PFKM, PSMC5, STAU2, APOC3, VPS35, MATR3, RCN1, GRK2, YTHDF2, HPX, ANXA4, HNRNPK, CDK11B, RNGTT, DMBT1, EIF4A3, CCDC175, SDF2, KRT1, PMPCB, TUBA3D, MRPS11, FFAR1, COPB2, LANCL1, SCGB2A1, GLRX3, C9, HSD17B10, IGL, ARF6, RANBP3, QPCTL, NSUN2, HMOX1, GPD2, HSP90AB1, PRDX3, ALDH18A1, ANXA1, GET4, AIMP2, POR, IARS1, NDUFA10, AZGP1, SNRPA1, HNRNPH1, SEC11A, AK4, H2BC26, IGF2BP1, ARF1, TMED2, MAIP1, SKIC8, NOP2, GARS1, NUDT21, PRSS37, SYNGR2, RPN2, PALM3, NEFM, DNAJB9, MYBBP1A, RPS6KA3, TRMT112, PPT1, RNH1, KPNA2, PLCB4, RPL30, KDSR, ATP6V1A, KRT13, KRT2, RDH13, GFPT1, CHCHD3, CHD3, RPL17, ACADSB, IQCF1, PLXNA4, HNRNPL, PPP2R2A, HYOU1, RPS3A, ARPC2, UFD1, JUNB, RPS6, PHGDH, KRT9, GSTP1, DSC3, TPM3, POLDIP2, PRDX2, PPP2CB, PLBD2, ILF2, SKP1, PRPF6, IVL, DDX46, RAB11B, DAP3, PC, EEF1B2, C5AR1, ACSL6, MRPS7, GNAL, TLE3, TUBAL3, NACA, SEC61B, TMX3, H2AC20, CTBP1, MAST1, DDX19B, KLK5, RUVBL1, KIAA2013, NFS1, IGLL5, TOMM40, ARPC4, RDH11, AGK, IRS4, UBR4, CCT6B, CALML3, IPO5, RTCB, RBX1, NAA10, IDH3A, NOMO3, MTHFD2, RPL21, RPL37A, PRPH, TPP1, EFTUD2, ESYT2, RAVER1, VWA8, PHB1, HSPA6, CCT6A, CPNE3, ANXA7, DCXR, RAC2, SACM1L, OPA1, PSMD5, OAT, KRT75, RPL34, XPO5, PRDX4, S100A6, HNRNPDL, YOD1, PEG10, HLA-G, CLU, ATP6V1H, AK6, RPL29, CAD, DNAJB12, ACADS, ECHS1, LTF, SH3BGRL3, COA7, SERPINB7, RPS14, NSF, GANAB, TADA2B, MFN2, DBN1, EIF3D, LDHA, TUBA1B, FLOT1, LRG1, STUB1, YWHAB, DDX17, CCT4, TUBA1A, CAPZB, RAB38, SAMHD1, PRKCD, MCM5, PRKRA, TCP1, PZP, NVL, RAN, RAB2B, CMPK1, CTBP2, ZNF888, RPL3, METAP1, PSMD4, DNM1L, SEMG2, COX5A, APOA1, UGGT1, EMC3, CCT7, IARS2, HPRT1, NPEPPS, NAA11, EIF3E, SUCLG1, DNM1, PSMD2, DYNLL1, NDUFS3, ACSL1, LPCAT3, HDAC3, KRT27, ATP6V1B1, DIRAS1, RAB25, ATP2A3, IMPA2, MSH2, HP, PGK1, CLPTM1L, PRDX6, APOA4, SLC25A31, SSR4, HSPA4L, DDX41, SERPINB4, PDIA4, ATP5MG, HLA-A, VAMP2, KPNB1, KRT71, RPL18A, NONO, COX15, KIF1C, AHNAK, LRRIQ4, ELOC, APOC2, GNAS, NOL7, CTSA, JUP, ALDH2, CST1, DDX5, H1-10, RPL19, RAB3D, SKIC3, RIC8A, ATP5PB, NOP53, TXN, TMED9, YWHAG, BTN2A1, CHCHD1, A2ML1, MTG1, KRT5, UBA52, TMPO
